Paper: PMC10230204
Source: Rummagene, which extracts columns of genes from supplementary tables. Genes are given as human symbols even where the study used another organism, and not in the table's order.

Column: main.nxml--Unnamed_0
Caption: (P < 0.05). TLRs expression was not correlated with the total number of OTUs (**Table 4**)  Pearson correlation coefficient between TLRs gene expression and cecal microbial community abundanceTLR1ATLR1BTLR2TLR3TLR4TLR5TLR7TLR15TLR21
Genes (5): TLR5, TLR4, TLR3, TLR2, TLR7
